Source: Rummagene, which extracts columns of genes from supplementary tables. Genes are given as human symbols even where the study used another organism, and not in the table's order.

Genes (16): NDUFS2, NDUFA12, NDUFS8, NDUFV1, NDUFS6, NDUFS3, NDUFA9, NDUFA13, NDUFA10, NDUFV2, NDUFS1, NDUFB5, NDUFA5, NDUFA7, NDUFB10, NDUFA8
Column: v1.xml-Table_1-Proteins_Identified

Paper: PMC4433823
